Paper: PMC11369272
Gene lists read by software from the paper's tables and supplementary files (Rummagene). Names were converted to human gene symbols, whatever the organism studied; row order is not kept.

Column: 41467_2024_51508_MOESM5_ESM.xlsx-GBS-PGT-Unnamed_1; 41467_2024_51508_MOESM5_ESM.xlsx-WGS-PGT-Unnamed_1
Genes (15): SCN9A, FBXW4, EYA1, D2HGDH, TSC2, TMEM67, NF1, DMD, BSCL2, GNAS, ALDH3A2, OCA2, F8, PLN, BRCA1

Column: 41467_2024_51508_MOESM6_ESM.xlsx-SuppTable10-Gene
Genes (76): MSH2, PKHD1, TSC2, MLH1, DEPDC5, DMD, FGD1, SCN4A, IKBKG, TNFRSF1A, COL3A1, BEST1, PIEZO2, SDHB, EXT1, PMM2, TP53, EDA, POLG, POMT1, FRRS1L, APC, COL4A5, DSP, PIGU, GAA, BRCA2, ACVRL1, FBN1, RPGR, MC2R, KIF7, HTT, NDUFS4, ABCA3, VHL, PAH, F8, NOTCH1, TGFBR2, C2CD3, SMN1, ZNFX1, NOTCH3, SLC26A2, PKD1, CACNA1A, RS1, LMNA, AIFM1, LARGE1, RYR1, ITGB4, PRF1, MYH11, BRCA1, MYO15A, NEB, DKC1, ATXN3, NPRL2, FMR1, ENG, ABCD1, NF1, PLN, BAP1, DYNC2I1, NPR2, CYBB, CYP21A2, USH2A, RB1, CDKN1C, PRPF8, PKP2
